Paper: PMC12892904
Source: Rummagene, which extracts columns of genes from supplementary tables. Genes are given as human symbols even where the study used another organism, and not in the table's order.

Column: jciinsight-11-189510-s047.pdf-2-Figure_7B
Genes (35): ABCC4, ALDH1A1, AXIN1, CCL28, CCN4, CD274, CDCA4, CLDN1, CTLA4, EN2, FN1, GBX2, GLS2, GRAMD1A, HSCB, ID2, JUN, LEF1, LGR5, LOXL3, LRRN1, MMP7, MNS1, MYC, NEUROD1, NT5E, PITX2, POLR1G, PPARD, RHOU, SCARA3, SLC16A10, SLC7A2, SNAI1, SOX17

Column: jciinsight-11-189510-s047.pdf-2-Unnamed_1
Genes (34): ANKRA2, ANKRD24, ASCL4, BICDL2, CCDC85A, CCDC87, CYP4X1, DDX60, DNAH2, ELMO3, ENTPD3, H2AC6, H2BC15, HOXA9, IFI44L, IGSF21, INSC, ITGA10, KLLN, MAFB, MSX1, MSX2, MYLK3, MYOM2, NKX2-3, NT5E, PAX2, SMOC1, SOX5, THRB, THSD7A, UNC5C, ZFAND2A, ZNF229

Column: jciinsight-11-189510-s047.pdf-3-CSF3R
Genes (40): ADAMTS14, AXIN2, BAMBI, BMP4, CBX2, CCND1, DKK1, DTL, EPHB3, FAM111B, FAM216A, FGF20, FGF9, FOSL1, FOXRED2, GINS3, GJA1, HDAC4, IL10, LBH, MCM2, MSI1, NES, NKD1, NOTUM, PALD1, PDK1, PROX1, RNF43, SOX9, SP5, STRA6, TCF7, TEAD4, TFAP4, TIAM1, UHRF1, ZNF367, ZNF724, ZNRF3

Column: jciinsight-11-189510-s047.pdf-3-FERMT3
Genes (41): ADAMTS5, ADGRA2, ANKLE1, AXIN2, B3GNT3, BCL11B, BMPER, C1QL1, CALCB, CCBE1, CCND1, CCNG2, CLDN1, CREBRF, ETV1, EYA1, FIBIN, GPR83, JAK3, LRIT3, MGME1, MSTN, MYH11, NKD1, PIK3IP1, PLAT, PRPH, PYGM, RASGEF1B, RASSF6, RNF19B, RRH, SCUBE1, SLC7A8, SLC9A9, SP5, ST8SIA2, SYTL2, TCF7, TEX19, TLL1

Column: jciinsight-11-189510-s047.pdf-4-COL7A1
Genes (18): ADCY5, B3GNT7, BAG1, CACNA1D, CBLN3, DLL1, HBP1, HRH1, NEDD9, NMNAT3, NTMT1, PIP5KL1, PLXNA2, RPL41, SNAI3, TSHZ1, UQCRHL, ZNF503

Column: jciinsight-11-189510-s047.pdf-28-SLC7A2
Genes (5): CD274, CSF3R, CTLA4, JAG1, NOS2

Column: jciinsight-11-189510-s047.pdf-31-ZFAND2AUQCRHL
Genes (72): ADAMTS5, ADCY5, ADGRA2, ANKLE1, ANKRA2, ASCL4, B3GNT3, B3GNT7, BAG1, BCL11B, BICDL2, BMPER, C1QL1, CACNA1D, CBLN3, CCDC85A, CLDN1, CYP4X1, DDX60, DKK1, DNAH2, ELMO3, ENTPD3, ETV1, FERMT3, FIBIN, GRM4, H2AC6, H2BC11, H2BC15, HBP1, HRH1, IFI44L, ITGA10, JAK3, KLLN, LRIT3, MAFB, MSX1, MYH11, MYLK3, MYOM2, NEDD9, NKD1, NMNAT3, NTMT1, P2RX5, PIK3IP1, PIP5KL1, PLXNA2, PRPH, PYGM, RASGEF1B, RASSF6, RGS4, RNF19B, RPL41, RRH, SCUBE1, SLC7A8, SLC9A9, SMOC1, SNAI3, SOX5, ST8SIA2, TCF7, TEX19, THRB, THSD7A, TLL1, UNC5C, ZNF229

Column: jciinsight-11-189510-s049.xlsx-Fig_S5-Unnamed_1
Genes (8): CDH1, CLDN3, CLDN4, CLDN7, CTNNA1, CTNNB1, CTNND1, JUP
